Paper: PMC5622580
Source: Rummagene, which extracts columns of genes from supplementary tables. Genes are given as human symbols even where the study used another organism, and not in the table's order.

Column: 13287_2017_Article_656.nxml--Gene
Caption: mRNAs were analyzed by TaqMan® gene expression assays using StepOnePlus (Thermo Fisher, USA) (Table **1**)  Primers used for differentiated umbilical cord mesenchymal stem cell gene expression analysisNTCPCYP3A4CYP7A1POP4TBP
Genes (5): CYP3A4 POP4 SLC10A1 CYP7A1 TBP
